Source: Rummagene, which extracts columns of genes from supplementary tables. Genes are given as human symbols even where the study used another organism, and not in the table's order.

Genes (23): HSD17B14, MTR, IL6, ACTN3, ITPR1, NOS3, PPARA, ACE, PPARG, ADRB2, VDR, MTRR, MPRIP, COTL1, UCP2, IP6K3, IGF1, HIF1A, TRHR, CPNE5, AGT, MTHFR, DMD
Column: JHK-95-190679.nxml-Table_1-Symbol; JHK-95-190679.nxml-Table_3-Gene_variant_SNP

Paper: PMC11812155
